Paper: PMC11130054
Source: Rummagene, which extracts columns of genes from supplementary tables. Genes are given as human symbols even where the study used another organism, and not in the table's order.

Column: 420_2024_2065_MOESM1_ESM.pdf-2-S31
Genes (5): FAU, RPS26, RPS27, RPS28, RPS29

Column: 420_2024_2065_MOESM1_ESM.pdf-8-S30
Genes (5): RPS25, RPS26, RPS27, RPS28, RPS29

Column: 420_2024_2065_MOESM1_ESM.pdf-14-S28
Genes (5): RPS23, RPS24, RPS25, RPS26, RPS27

Column: 420_2024_2065_MOESM1_ESM.pdf-15-Unnamed_0
Genes (6): RPS15, RPS16, RPS17, RPS18, RPS19, RPS20
